Paper: PMC8361078
Source: Rummagene, which extracts columns of genes from supplementary tables. Genes are given as human symbols even where the study used another organism, and not in the table's order.

Column: 41598_2021_Article_95956.nxml--Unnamed_0
Caption: FISH for 1p36/1q**2**  Molecular parameters in relation to regrowth of irradiated WHO grade I meningiomasKi-67 Expression≤ 1.0%> 1.0%Deletion 1p36YesNoNDRG1No methylationMethylationNDRG2NDRG3NDRG4SFRP1HOXA9MGMT
Genes (8): NDRG1, NDRG4, SFRP1, MGMT, HOXA9, NDRG2, NDRG3, YES1

Column: 41598_2021_95956_MOESM1_ESM.docx-0-Gene_symbol
Caption: to manufacturer’s instructions. Primer sequences and corresponding annealing temperatures are summarised in Supplementary Table **S1**  Supplementary Information
Genes (7): MGMT, SFRP1, NDRG3, NDRG2, HOXA9, NDRG4, NDRG1
